Paper: PMC10965680
Source: Rummagene, which extracts columns of genes from supplementary tables. Genes are given as human symbols even where the study used another organism, and not in the table's order.

Column: Table3.XLSX-Sheet1-CLR
Genes (530): ABCB5 ABCC4 ABHD16A ABTB2 ACAP1 ACAP3 ADAMTS17 ADAMTSL5 ADGRB1 ADGRL3 ADM5 AFG1L AGPAT5 AGRN AHCYL1 AIF1 AK3 AK9 AKT1S1 ALDH1B1 ALDH1L1 ALX1 ALX3 AMER2 ANGPTL7 ANKRD65 ANKS3 ANO3 ANTKMT AP2A2 APC2 APOBEC4 APOM ARB2A ARC ARFGAP1 ARFGAP3 ARG1 ARHGAP1 ARHGDIG ARL8A ARPC4 ARPC5 ART1 ASPNAT ATF5 ATG13 ATP6V1A ATP6V1E2 ATP8A2 AURKAIP1 AXIN1 B3GALT6 BAG6 BBS9 BCL11A BCL2L12 BCLAF1 BIRC2 BIRC3 BIRC6 BIRC7 BMP7 BPIFA2 BRD10 BRPF1 BSG C1QTNF12 CACNA2D1 CAMK1 CAMTA1 CAPN15 CATSPERG CCDC57 CCDC78 CCDC93 CCNL2 CCSER1 CDC34 CDC37L1 CDK8 CDX1 CEP131 CFAP221 CHCHD3 CHD3 CHMP2A CHRNB1 CHST13 CIAO3 CKAP5 CNTROB COL20A1 CPNE9 CPT1C CPTP CREBBP CRPPA CRYGC CSF1 CSNK2B CSRP1 DAZAP1 DBNDD1 DDX18 DECR2 DEF8 DICER1 DMRT1 DMRT2 DMXL2 DNAJB9 DOCK8 DPH5 DRC4 DSE DUS1L DVL1 EAF2 EIF5A ELF3 EP300 EPB41L5 EPS15 ERICH1 ERLIN2 ERMP1 ESR1 EXOSC10 F13A1 F2 FAM185A FAM234A FANCL FASN FBN1 FBXL13 FBXL16 FCGRT FGF11 FGF12 FGF22 FIG4 FMNL2 FOXO3 FREM2 FRMD8 FZD7 GALNT11 GAMT GASK1A GGCX GGN GJA3 GJA4 GJA9 GJB3 GLDC GLYR1 GNLY GNPDA1 GOLGB1 GPANK1 GPR141 GPR37L1 GPS1 GPS2 GRIA4 GRINA GRM8 GTF3C6 GZMM HAGHL HBM HCN2 HEATR6 HERC6 HES4 HHLA2 HIGD1A HINT3 HLX HMGA2 HS2ST1 IFNAR1 IFNGR2 IFT57 IGFBPL1 IL1R1 IL36R IL4I1 INTS11 IPO9 IQCB1 IRF3 ISG15 JADE1 JMJD8 KANK1 KCNA4 KCNAB3 KCNIP4 KCNMA1 KCNQ5 KCTD11 KDM6B KIF18A KIT KLF15 KLHL17 KLHL2 KMT2C KRABD3 LAD1 LATS2 LCLAT1 LDLRAD4 LIPT1 LMOD1 LMTK1 LPL LRIG2 LRP1 LRRIQ1 LTBP3 LUC7L LY6G5B LY6G5C LY6G6D LY6G6F LYSMD1 MAGI3 MAP4 MARK1 MAT2A MB21D2 MC2R MC5R MCRIP2 MED25 METRN METTL15 METTL26 MGAT3 MGRN1 MICAL1 MIEF1 MIMS1 MIPEP MIPOL1 MITD1 MITF MLANA MRPL20 MRPL28 MSLN MTARC1 MTARC2 MTFR2 MTMR14 MTMR2 MTMR6 MTOR MUC6 MXRA8 MYCBP MYCBP2 MYO1A MZF1 NAA38 NAA50 NAB2 NAGA NAMPT NANOG NAT10 NAV1 NCF2 NCOA7 NCR3 NDUFA3 NDUFA6 NDUFAF8 NDUFS7 NECTIN3 NELFA NEMP1 NEURL4 NHLRC4 NLGN2 NME4 NOC2L NOSIP NOVA1 NOX4 NPAS2 NPM1 NSD2 NTN4 NUDT16L1 NUP58 NUP62 NUP98 NXPH1 OGG1 OSCAR P4HA3 PACSIN2 PARP10 PCDH18 PCED1A PCSK4 PDE7B PDGFRB PDIA2 PERM1 PGAP2 PGAP6 PGBD5 PHETA2 PHLDA3 PHTF1 PIGQ PIP5K1A PIP5K1B PITPNB PIWIL2 PLEC PLEKHF2 PLEKHN1 PLPBP PLPP6 PLSCR3 PNKP POLR2A POLRMT PPIL6 PPL PPME1 PPP1R12B PRKACB PRKG1 PRMT1 PRPSAP2 PRR12 PRR35 PRRC2A PRRG2 PSMD8 PTHLH PTOV1 PTPN4 PTPN7 PTPN9 PTPRA PUS10 PUSL1 RAB11FIP3 RAB40C RAC3 RAMP3 RANBP17 RASGRP4 RC3H1 RCN3 REEP6 REL RELN RERE RFNG RGS11 RHBDL1 RHBDL2 RHOG RHOQ RHOT2 RIC1 RNF14 RNF175 RNF181 RNF223 RNF6 RNMT RNPEP ROGDI ROR1 RPAP2 RPF2 RPS11 RPS15 RPUSD3 RRAGC RRAS RRM1 SACK1G SAMD11 SCAF1 SCLT1 SCNM1 SCYL1 SDF4 SEMA6C SEPTIN12 SERPINC1 SGIP1 SHMT1 SIN3A SLC16A10 SLC1A1 SLC27A5 SLC2A4 SLC30A7 SLC35G6 SLC38A10 SLC41A3 SLC5A10 SLC6A7 SMDT1 SMG6 SMG7 SMPD2 SORCS2 SP8 SPATA6L SPATC1 SPEM1 SPPL2A SPRED1 SPRED3 SRD5A2 SRGN SRM SRR STAT6 STEAP4 STIM1 STRIP1 STUB1 SUPV3L1 SYNGR1 TAB1 TAC3 TADA3 TAOK1 TARM1 TAS1R3 TBC1D17 TEPSIN TFRC THAP5 TIMM17A TIPE2 TLE4 TLR2 TLX3 TMEM102 TMEM123 TMEM131L TMEM150A TMEM177 TMEM239 TMEM247 TMEM256 TMEM278 TMEM50B TMEM88 TMEM95 TMOD4 TNFRSF18 TNFRSF19 TNFRSF4 TNK1 TNK2 TNNI1 TNNT2 TRAPPC1 TRIM28 TRMT11 TRPM7 TSGA10 TSKS TSLIG3C TTC27 TTLL10 TTLL7 UBALD1 UBE2J2 UBE2M UBIAD1 UBN1 UBQLN3 UBQLNL UBR4 UHRF2 UROC1 USF3 USP50 USP8 UTRN VAMP5 VAMP8 VOPP1 VPS16 VPS26A VPS72 VRK2 VWA1 WASF3 WBP2NL WDR24 WDR90 WFIKKN1 XPO4 YBX2 YTHDF1 ZBTB24 ZBTB4 ZBTB45 ZMYM2 ZNF25 ZNF317 ZNF408 ZNF446 ZNF467 ZNF500 ZNF662 ZNF703 ZNF831 ZNRD2 ZXDC

Column: Table3.XLSX-Sheet1-FST
Genes (417): ABCB5 ABCC2 ABCC4 ABCF3 ACBD4 ACTB ACVRL1 ADAM20 ADAM21 ADGRG1 ADGRG3 ADGRG5 ADIPOQ AFF3 AIG1 ALG3 ALOX5AP ALPK1 AMBRA1 AMPD3 ANK2 ANK3 ANKRD33 ANO4 AP1G2 AP2M1 AP5S1 APBA3 ARHGAP15 ARHGEF10 ARID2 ARL1 ARL8B ASTE1 ATP1B2 ATP2C1 ATP6V0E1 ATP6V1B2 ATPAF1 ATXN1 ATXN10 B3GAT2 BAG2 BBS7 BCLAF1 BFSP2 BICD2 BIN3 BIRC6 BLOC1S2 BMPR2 BNIP1 BPIFC CACUL1 CALCRL CAMK2N2 CAND1 CARD14 CCDC102A CCDC180 CCDC191 CCDC38 CCDC50 CCDC57 CCNA2 CCSAP CCSER1 CD84 CDC25A CDH18 CDK2AP1 CEP170 CFI CHAF1B CHRM2 CHUK CLDN14 CLIP1 CNKSR3 COG5 COL15A1 COL23A1 COPB1 CPN1 CREBRF CRYL1 CSMD1 CSRNP3 CTNND2 CTSL CWF19L1 CXCR1 CXCR2 CYYR1 DCAF10 DCAF5 DCHS2 DDX10 DDX55 DIP2C DLGAP2 DNMBP DOCK8 DOP1A DPH5 DPP10 DPP6 DPYSL4 DUS1L DUSP15 DVL3 DYNC2I1 ECE2 ECHDC1 EDEM1 EFCAB14 EGR3 EIF2B5 EIF3B EIF4A2 EIF4B ELF2 ELOVL6 EML6 EPS15 ERBB4 ERLIN1 ERP29 EXOC6B EXOSC3 EXOSC9 EYA2 FAM219B FASLG FASN FBLN1 FBXL18 FBXL7 FBXO30 FBXO7 FGA FGB FGD3 FGF10 FHIP2B FIG4 FMNL1 FOXS1 FREM3 FRMD4A FRMPD1 FRS2 FXR2 G3BP2 GALNT13 GML GNG10 GPC6 GPS1 GRAMD1A GTF2H5 GTF3A HAT1 HBP1 HECW2 HEXIM1 HEXIM2 HPN HR HRG IFIH1 IFT43 IFT88 IGF1 IGF2BP1 IL6 INSIG1 ISOC1 ITCH ITGA4 ITGB8 JAK1 JAKMIP1 JAKMIP3 JMJD1C JPH4 KANSL3 KATNA1 KBTBD11 KCNIP4 KCNK12 KCNN2 KIAA0930 KIF21A KIFAP3 KMT5A KNG1 KYNU LATS1 LATS2 LGI3 LRGUK LRP1B LRRC32 LRRK2 LTBP1 LYAR LYN LYSMD3 LZTS1 MANEA MAP2K2 MATK MAVS MCTP1 MDFIC MDGA2 MED6 MET MGST1 MICOS10 MICU2 MMP24 MORC3 MPHOSPH9 MPI MROH9 MRPL54 MTFR2 MTIF3 MTR MYLK2 NAA25 NCOA6 NEGR1 NEK11 NEUROG2 NF1 NFAT5 NFIB NLRC4 NME7 NOP58 NR3C2 NTN4 NUDT18 NUP50 NXPH1 OLFM3 OLFML2B OTOP1 PARD3B PAXIP1 PC PDE7B PDYN PDZRN3 PEBP4 PGBD5 PGM5 PHACTR3 PHLPP1 PIAS4 PIGF PIP5K1C PITPNC1 PITPNM2 PKD2 PKD2L1 PLA2G12A PLCD3 PLRG1 POLR3G PPM1L PPP1R3A PPP4R1 PRKCE PRR5 PRTFDC1 PRUNE2 PSMA1 PTGFR PTGS1 PTPN3 PTPRT PTPRU PUM2 RAB23 RAB3C RAB4A RAD50 RALBP1 RAVER2 RAX2 RCOR1 REEP3 REEP4 RFC4 RFNG RHOQ RIBC2 RILPL1 RILPL2 RNF141 RNF146 RNF213 ROBO1 RORB RPL37A RPP25 RTP2 RUFY4 SAT2 SATB2 SBNO1 SCARB2 SCIN SCN1B SCN2A SCPEP1 SDC1 SDCCAG8 SELENOS SERAC1 SGSH SH2D4B SH3BGRL2 SHBG SHPRH SIRAL2 SIRPA SLC16A10 SLC25A12 SLC26A11 SLC27A6 SLC2A13 SLC2A9 SLC30A6 SLC33A1 SLF1 SMAP1 SMARCAL1 SMC1B SNRNP35 SNRPF SNTG1 SOX15 SPAST SPATA7 SPP1 SPRYD3 SST ST8SIA4 STARD13 STK32C SUCO SUGCT SYN3 SYNJ2BP TANC2 TDRD7 TENM3 TENM4 TEX10 TEX38 TFPI TGFB3 TGFBR3 TGS1 THTPA TJP3 TLL1 TMC2 TMED2 TMEM106B TMEM128 TMEM131 TMEM68 TMPRSS11D TNFRSF8 TNS2 TP53 TP53INP2 TRMT10B TRPM6 TSPAN14 TTC27 TTC39A TTLL9 TULP4 UBE2V1 UBE3D UGCG UPK3A USH2A USO1 UTP20 VPS13C VPS13D VWA3B VWDE WASHC3 WRAP53 XPO4 YIPF4 ZBTB49 ZBTB7A ZDHHC20 ZFAND3 ZFHX2 ZFP36L1 ZFR2 ZMYND11 ZMYND8 ZNF177 ZNF451 ZNRF3

Column: Table3.XLSX-Sheet1-PI_ratio
Genes (471): ABCG2 ABHD6 ABI2 ADAD2 ADAM33 ADAMTS20 ADAMTS3 ADAMTSL1 ADAMTSL2 ADCY9 ADORA1 ADORA2B ADTRP AGBL1 AHCYL1 AIMP1 AK3 ALYREF AMOTL1 ANAPC11 ANGPTL7 ANKRD45 ANKRD66 ANKS1B APOOL ARFRP1 ARG1 ARHGAP12 ARHGAP15 ARHGAP32 ARHGDIA ARL8A ARMC8 ARNT ARRDC5 ASIC5 ASPN ATF6 ATP1B2 ATP5MC1 ATP6V1A ATP9B ATRN ATXN7 AVP B2M B3GNT2 B3GNT9 BCAP29 BCL2L1 BCL2L12 BEST4 BIRC6 BMPR1A BTBD19 CA11 CAB39 CADPS CBLB CCSER1 CD109 CD180 CDC25A CDC37L1 CDH18 CDH8 CDKAL1 CDKL1 CEBPZ CEBPZOS CENPL CENPP CERT1 CHD7 CHMP6 CHRM2 CLIC4 CLVS1 CNOT7 CNTFR COG5 COL10A1 COL11A1 COL14A1 COMMD1 CPQ CREB5 CRPPA CTNND2 CUX1 CWF19L2 CXCR6 DARS2 DBP DBR1 DCBLD2 DCDC1 DCN DDX46 DENND10 DHX30 DHX35 DIXDC1 DLAT DMAC2L DMAP1 DNAAF1 DNAH14 DNAH2 DNAI1 DNAI2 DNAJC1 DNAJC2 DNAJC24 DPP6 DPYD DSCAM DTNBP1 DUS4L DUSP12 DUSP14 DYNLT4 E2F4 EBF1 EFCAB13 EFNB3 EIF2AK2 EIF2B3 EIF3A EIF3E ELF3 ELMO3 EMC1 EMC2 ENHO ENPP3 EP300 ERI3 ERMP1 EXOC2 EXOC3L1 EXOSC10 EYA3 FAM163B FAM217B FAM228B FBXL22 FBXL8 FEM1A FGF9 FIP1L1 FKBP1B FLI1 FNDC3B FOXP1 FRMD4B FRMD6 FYCO1 GALNT13 GALNT14 GALNTL6 GCGR GDF2 GFRA4 GIMD1 GINM1 GIP GLYR1 GPC5 GPR22 GPR37L1 GRID2 GUCY1A1 GUCY1B1 GXYLT2 HERC1 HMGCR HSF4 HTRA1 IFNAR1 IFT27 IGF2BP1 IL15 INTS7 IPO9 IQCK IRF3 IRF4 ITFG1 IWS1 JARID2 JAZF1 JMJD1C KATNA1 KCNG4 KCNIP4 KHDRBS2 KIAA1143 KIF15 KIF1B KIF20B KIF24 KIF2C KITLG KLHL20 KLHL6 KNOP1 KRT78 KRT79 KRT8 L2HGDH LAGE3 LAMB1 LAMB4 LATS1 LDLRAD4 LIME1 LMOD1 LNX1 LRP1B LRRC72 MAEA MAML2 MAP2 MAP4 MAP6 MASP2 MATCAP1 MATN2 MC4R MC5R MCRIP1 MED23 MEOX2 MEPCE MFSD2B MIA2 MICU1 MIMS1 MITF MKRN2 MMRN2 MRPL12 MTOR MTURN MUC19 MYCN MYO9A NAA50 NANOS1 NAV1 NBEAL1 NCAM1 NCF2 NCOA6 NDUFAF7 NEB NHLRC3 NKX1-1 NMNAT2 NOL3 NOXRED1 NPB NPTX1 NSMCE2 NT5DC1 NTN5 NUP43 NUP98 OCA2 OMD OTUD7B P2RY2 P4HB PAK2 PANK2 PCMT1 PCYT2 PDE4D PDE7B PDGFRA PEG10 PGD PHACTR3 PHKB PHOX2B PI16 PIGU PIGX PKHD1L1 PKIA PLA2G7 PLEKHA8 PLIN3 PLK3 PLPP3 PLPP6 PLXNA4 PNN PON1 PON3 POU6F2 PPA2 PPIA PPM1K PPP1R16B PPP1R27 PPP1R35 PPP1R3D PPP4R2 PRG4 PRKAA2 PRKD3 PRKG1 PRMT1 PROSER1 PRR12 PSMB8 PSMC2 PSMD6 PTCH2 PTGR2 PTPN7 PTS PURB PVALB PVRIG PXK RAF1 RAPGEF2 RAPH1 RBMS3 RBP3 RELN RFX4 RGS3 RIC1 RIF1 RNF145 RNF182 RNF24 RNLS RNMT RNPEP ROGDI ROR1 RPAP3 RPL18 RPP14 RPS8 RPTOR RRAS RSPO2 RTEL1 RYK S100A10 S100A11 SACK1D SACK1E SACK1F SAMD15 SCAF1 SCFD2 SEMA5A SEMA5B SENP8 SEPTIN12 SEPTIN9 SERPINB11 SERPINB7 SERPINH1 SF3B6 SGCE SH2B2 SIGLEC1 SIM1 SLC1A1 SLC25A10 SLC25A46 SLC26A5 SLC27A6 SLC2A4RG SLC37A3 SLC9C1 SMARCA4 SMG7 SNF8 SNX27 SNX29 SOX2 SOX5 SPACA4 SPATA6L SPHK2 SRC SRL SRM STARD13 STMN3 STMND1 SULT1B1 SULT6B1 SYCE1 SYCP2 SYNRG TADA2A TAF1C TAOK1 TAP1 TAP2 TBCK TBX15 TCF12 TCHHL1 TDRD6 TERB2 TICAM1 TIMM17A TIMP2 TMED8 TMEFF1 TMEM176A TMEM176B TMPRSS11D TNFRSF6B TNRC6B TP53 TP53I3 TP53INP2 TPR TPX2 TRADD TRAPPC6B TRIM69 TRPS1 TSC22D1 TTYH2 UBAP1 UBE2Z UBIAD1 UBOX5 UBR4 UCHL1 UHRF2 USP3 USP36 UVSSA VIPAS39 VIPR2 VPS37A WARS2 WDCP WRAP53 XCR1 YIPF4 ZBTB20 ZBTB46 ZC2HC1A ZCWPW1 ZCWPW2 ZDHHC2 ZGPAT ZNF410 ZNF488 ZNF501 ZNF502 ZNF800 ZNF852 ZSCAN12 ZSCAN23 ZSWIM7

Column: Table3.XLSX-Sheet1-XPEHH
Genes (612): AAK1 ABCB5 ABCC9 ABTB3 ACACA ACTR6 ACVR2A ADAMTS18 ADAMTSL3 ADGRL2 ADORA3 ADRA2A AFF3 AGMO AK5 ALDH1L2 ALG1 ALOXE3 ALX3 AMBN AMBRA1 AMDHD1 AMTN ANKIB1 ANKRD28 ANKS3 ANO5 ANTXR1 ANXA4 ANXA9 AOAH APBA3 AQR ARHGEF3 ARL8B ARMC3 ASCL4 ASGR1 ASGR2 ASH2L ASIC2 ATCAY ATL2 ATOH1 ATP5MK ATP6V1B2 ATXN1 ATXN10 AURKB BACH2 BANF2 BBIP1 BCL6B BCLAF1 BIRC2 BIRC3 BLTP3A BLTP3B BNIPL BORCS6 BPIFC BRD10 CA10 CABS1 CACNA2D1 CACNA2D2 CACTIN CADM2 CALCRL CALHM1 CALHM2 CALHM3 CALN1 CAP1 CAPZA3 CASP6 CASP8AP2 CBFA2T2 CCDC141 CCDC170 CCDC38 CCDC39 CCDC42 CCDC47 CCP110 CCPG1 CD28 CD84 CDC42SE1 CDK19 CDKL3 CENPC CEP131 CEP170 CEP250 CEP43 CERCAM CERS2 CERS3 CFAP97 CFI CGNL1 CIMAP1B CISH CIT CKAP2L CLDN18 CLDN8 CLEC5A CLNK CMTR2 CNGB3 CNKSR3 CNTNAP2 CNTNAP5 COG5 COL1A2 COL23A1 COL25A1 COPG1 CPN1 CPSF7 CRABP1 CREB5 CREBBP CSGALNACT2 CSN1S1 CTC1 CTLA4 DAD1 DAPK3 DCP2 DDB1 DDX21 DDX42 DDX50 DELE1 DENND1A DHRS3 DIRAS1 DISP1 DLC1 DMBX1 DNAAF4 DNAH7 DNAJA4 DNMBP DOCK2 DOCK8 DPP10 DPYD DRC9 DTHD1 ECH1 EDEM1 EDEM3 EEF2 EEF2KMT EGF EIF2AK3 EIF4B EIF4EBP1 ELOVL6 EMP3 ENOX1 ENPP1 ENPP3 EPB41L4B EPDR1 EPHA6 EPHB6 EPS15 EPS8 ERBB4 ERCC1 ERGIC1 ERLIN2 ETFDH ETV6 EXOC4 EXOC6B FBN2 FBXO7 FCRL5 FHL3 FIBCD1 FKBP5 FMNL2 FNIP1 FNIP2 FOSB FOXN3 FOXP1 FTSJ3 FYTTD1 FZD7 GAB2 GABPB2 GABRB2 GALNTL6 GAR1 GDA GDE1 GDF5 GFPT1 GIPC3 GJA9 GJD2 GLE1 GLIS3 GLRA3 GMCL1 GNG7 GNPDA1 GP2 GPRC5C GRID1 GRID2 GTF3C6 GUCY1A2 HAL HBP1 HEMK1 HES7 HIPK2 HLX HMCES HMG20B HNRNPL HOXB2 HOXB3 HSPBAP1 HTATIP2 HYDIN IFRD2 IFT57 IGSF6 IL1A IL33R ILDR1 INSL3 INSYN2B IQSEC3 IRAK3 IRS1 ITGB6 IYD JAK3 JAKMIP3 JARID2 KANK1 KCNJ6 KCNK12 KCNN2 KCTD8 KDELR1 KDM4C KEL KIAA0930 KIF25 KIF5C KIFBP KLF10 KLHL9 KMT2C KY LAMC1 LAMC2 LBX1 LEPR LGALS1 LGALS4 LIMD1 LMLN LMO7 LRCH3 LRIG2 LRIT3 LRP1B LRRC28 LRRC49 LRRC7 LRTM3 LSMEM2 LYPD6B LYSMD1 MALRD1 MAPK13 MATK MATN4 MCC MCUB MDN1 MED13L MEIKIN METTL21C METTL6 METTL9 MFSD6L MGAM MGAM2 MGRN1 MICU3 MINDY1 MIPOL1 MKS1 MLLT11 MMP20 MMP24 MMP27 MMP7 MMP8 MNAT1 MNS1 MPHOSPH8 MRPL54 MTFR2 MTMR2 MXD1 MYCBP MYLK3 MYO1A MYOF NAALADL2 NAGA NAGPA NAV3 NBEAL1 NCAPH2 NDUFA6 NDUFAF8 NECTIN3 NEMP1 NFU1 NHERF2 NME1 NMNAT3 NMRK2 NOAZFP NOL12 NPW NRCAM NSL1 NT5C2 NT5DC4 NTHL1 NTM NTN4 NTRK2 NUP188 NUP50 ODAD1 ODAD2 ODF2 OPA1 OPCML OPRM1 ORC4 P3H2 PAK1 PARD6G PARP14 PARVA PAX1 PAX5 PCCB PCDH12 PCDH15 PCDH9 PCGF6 PDCD11 PDCD4 PDE7B PDGFC PDS5A PDXP PER1 PFAS PHACTR1 PHETA2 PHF11 PHF20 PHKB PHLDB2 PIK3R5 PIK3R6 PIP5K1C PIWIL3 PKD1 PLA2G12A PLA2R1 PLCZ1 PLPBP POU3F1 PPID PPP1R14C PPP2R2B PPT1 PRDM4 PRDM6 PRIMA1 PRKAB1 PRKAR2B PRKN PRMT3 PROCR PRR5 PRSS2 PRUNE1 PSMC5 PSPC1 PTGER2 PTH2R PTPN4 PTPRA PTPRG PWP1 R3HDM2 RAB28 RAB7A RALYL RANBP6 RANGRF RAPGEF6 RASEF RAX2 RBPJL RCBTB1 REEP3 RELN RET RFPL4A RFTN1 RFX3 RFX7 RHBDL2 RIBC2 RLF RNF11 RNF14 RNFT1 ROBO1 ROR1 RPF2 RPL26L1 RPL35A RPS6KB1 RRAGC RRAS2 RRBP1 RRH RTCB RYR2 SACK1F SBF2 SCIN SCLT1 SCNM1 SDC4 SDCCAG8 SDHAF2 SEC14L5 SEC22A SEC24B SEMA3B SEMA6C SETDB1 SF3A3 SGSM1 SGTA SH3BP1 SH3GLB2 SH3PXD2A SHOC2 SIRAL2 SIX4 SKIC8 SLAMF1 SLC12A2 SLC16A10 SLC16A11 SLC18A1 SLC22A5 SLC25A35 SLC25A4 SLC26A4 SLC36A4 SLC38A10 SLC39A11 SLC39A3 SLC41A2 SLC44A5 SLC8A1 SLCO3A1 SMARCA4 SMARCD2 SMC1B SMC3 SMDT1 SNRNP27 SNRPC SNRPF SNX25 SNX4 SOX5 SOX6 SP8 SPAG9 SPATS2L SPPL2A SPTAN1 SPTLC1 SRD5A2 SRPRB ST6GALNAC5 STAC3 STAG1 STARD13 STIM1 STK3 STOX1 STRADA STRIP1 SYCE3 SYN3 SYNE2 SYNGR1 SYNGR4 SYNM TAB1 TAC3 TACR3 TAF11 TAF5 TAS2R16 TAS2R38 TATDN3 TBXA2R TBXAS1 TEPSIN TEX9 TFPI TFRC TGM3 THOP1 TINAG TIPE2 TIPRL TKFC TLE4 TLL1 TLL2 TM9SF3 TMEM106B TMEM107 TMEM108 TMEM123 TMEM138 TMEM143 TMEM216 TMOD4 TNFRSF8 TNK2 TNKS TNRC6B TNS2 TP63 TPP2 TRIOBP TRPM3 TRPM7 TRPV5 TRPV6 TSC2 TSGA10 TTC14 TTC23 TTC39A TUT4 UBALD1 UBE2B UBE2Q2 UGGT1 UMOD UNC79 UPK3A USP35 USP53 UTP11 VPS13B VPS72 VRK1 VWCE VWDE WBP2NL WNT10A WNT6 WWOX ZDHHC14 ZDHHC2 ZFR2 ZMYM2 ZMYM5 ZNF26 ZNF322 ZNF451 ZNF500 ZNF554 ZNF598 ZNF605 ZNF770 ZNFX1
